Paper: PMC7678172
Source: Rummagene, which extracts columns of genes from supplementary tables. Genes are given as human symbols even where the study used another organism, and not in the table's order.

Column: 12863_2020_950_MOESM1_ESM.docx-0-Gene; 12863_2020_Article_950.nxml--Gene
Caption: sixteen genes with nineteen non-synonymous SNPs were left and confirmed by Sanger sequencing (Table **1**)  Additional file 1: Supplementary Table S1. Genotype-phenotype associations in white and brown fallow deer for all tested single nucleotide variants
Genes (16): ELOVL3, GNPAT, LYST, SEMA3C, DTNBP1, PMEL, SEMA4A, MC1R, RECQL4, GGT1, SHROOM2, NOTCH1, FREM2, ATRN, NTRK1, L1CAM
